Paper: PMC11446097
Source: Rummagene, which extracts columns of genes from supplementary tables. Genes are given as human symbols even where the study used another organism, and not in the table's order.

Column: 12885_2024_12952_MOESM2_ESM.docx-1-GeneSymbol
Genes (259): ABI3, ACP5, ACTN4, ADAM8, ADGRE5, AGTRAP, AKNA, ALOX5AP, ANKRD28, ANTKMT, ANXA2, ANXA5, AOAH, APMAP, APOBEC3C, APOBEC3G, APOBEC3H, AREG, ARHGAP9, ARPC5L, ATF3, ATP8A1, BCAS4, BHLHE40, BST2, C12orf75, CAPG, CARD19, CBLB, CCDC69, CCL3, CCL3L3, CCL4, CCL4L2, CCL5, CD24, CD38, CD63, CD69, CD7, CD8A, CD8B, CD9, CD96, CD99, CDK2AP2, CHCHD10, CHST12, CKLF, CLEC2B, CLIC1, CLIC3, CMC1, COMMD8, CPNE7, CRTAM, CSF1, CST7, CTSA, CTSC, CTSD, CTSW, CXCL13, CXCR6, CYBA, DDAH2, DENND1B, DHRS7, DRAP1, DUSP2, DUSP23, EGR1, EGR2, EIF2AK2, EVL, FABP5, FAM3C, FASLG, FCER1G, FKBP2, G6PD, GABARAPL1, GALNT2, GGA2, GLIPR2, GLUL, GNLY, GNPTAB, GPR65, GSTP1, GUK1, GYG1, GZMA, GZMB, GZMH, GZMK, GZMM, HAVCR2, HCST, HLA-DMA, HLA-DPA1, HLA-DPB1, HLA-DQA1, HLA-DQA2, HLA-DQB1, HLA-DRA, HLA-DRB1, HLA-DRB5, HOPX, HSH2D, ID2, IDH2, IFI35, IFITM1, IFITM2, IFITM3, IFNG, IKZF3, IL2RB, ISG15, ITGA1, ITGAE, ITGB2, ITGB7, ITM2C, JAKMIP1, JAML, JMJD6, KIF21A, KLRC1, KLRD1, KLRG1, KRT86, LAG3, LASP1, LCP1, LCP2, LDLRAD4, LGALS1, LGALS3, LITAF, LMO4, LRIF1, LSM2, LSP1, LY6E, LYAR, LYST, MAD2L2, MAFF, MAP3K8, MAPK1, MAPRE2, MATK, METRNL, MRPL10, MSN, MT1F, MT2A, MX1, MYO1F, MYO1G, NCR3, NFATC2, NFKBID, NHERF1, NKG7, NR4A1, NR4A3, NUCB2, OASL, PARP8, PARVG, PAXX, PDCD1, PIK3R1, PITPNC1, PLAAT3, PLAAT4, PLEKHA2, PLEKHF1, PLPP1, PLSCR1, PPP1R18, PPP2R2B, PRDX5, PREX1, PRF1, PRKACB, PSMB10, PSMB9, PSTPIP1, PTMS, PTPN22, PTPN4, PTPN6, PTPN7, PTPRCAP, PYCARD, PYHIN1, RAB1B, RAB24, RAB27A, RABAC1, RALGAPA1, RASAL3, RASGEF1B, RASSF1, RBCK1, RBKS, REEP5, RHOB, RIN3, RNF166, RUNX3, SAMD3, SAMD9L, SCML4, SELPLG, SH3BP1, SHFL, SHISA5, SLA, SLA2, SLC16A3, SLC1A5, SLC75A1, SLC7A5, SLF1, SLFN12L, SMIM29, SPN, SPRY1, SRGAP3, SRRT, STARD3NL, STK17A, STOM, SYTL3, TBCD, TESC, THEMIS, TLN1, TNFRSF1A, TNFSF14, TNIP3, TPST2, TSEN54, TUBA4A, TYROBP, UBE2L6, USP11, XAF1, XCL1, XCL2, ZBP1, ZEB2, ZNF683, ZYX

Column: 12885_2024_12952_MOESM2_ESM.docx-2-GeneSymbol
Genes (71): ABAT, ADIRF, AGR2, ANXA9, AR, BBOF1, BBS4, BCL11A, C4A, CA12, CACNA1D, CCDC170, CIRBP, CLSTN2, COTL1, CYB5A, CYP2B6, DACH1, DNAJC12, DNALI1, DSC2, ELAPOR1, ERBB4, ESR1, FAM174B, FBP1, FOXA1, FOXC1, GAMT, GATA3, GPD1L, HEXIM1, IL6ST, KCND3, KDM4B, KIAA0040, LYN, MACIR, MAGED2, MAPT, MCCC2, MLPH, MOAP1, MYB, NAT1, NME3, NME5, P4HTM, PIERCE1, PRKX, PSAT1, PTP4A2, RBM47, REEP5, ROGDI, SCNN1A, SCUBE2, SIDT1, SKP1, SLC22A5, SLC39A6, SLC44A4, SMCO4, SPDEF, SYBU, TBC1D9, TFF1, TFF3, TTK, VAV3, XBP1

Column: 12885_2024_12952_MOESM2_ESM.docx-3-GeneSymbol
Genes (36): ABAT, BBOF1, BBS4, BCL11A, CACNA1D, CIRBP, CLSTN2, CYB5A, CYP2B6, DNAJC12, DNALI1, DSC2, ERBB4, FBP1, FOXA1, GATA3, GPD1L, HEXIM1, IL6ST, KCND3, KIAA0040, MOAP1, MYB, NAT1, NME5, P4HTM, PRKX, PTP4A2, SCUBE2, SKP1, SYBU, TBC1D9, TFF1, TFF3, TTK, VAV3

Column: 12885_2024_12952_MOESM2_ESM.docx-4-SYMBOL
Genes (351): ABCC9, ABCD2, ACAD11, ACSF2, ACSS2, ACTL8, ADAM9, ADAMDEC1, ADAMTS20, ADM, ADRB1, AFMID, AHCYL2, AIFM2, AIMP1, AK3, ALDH3B2, ALOX15, ALX4, AMH, ANO6, APOD, APOH, ARID5A, ASCL1, ATF4, ATG4A, ATP7A, AVPR1A, BAK1, BCL2, BCL2A1, BCL6, BIRC3, BIRC5, BRD4, BTG1, CACNA1D, CACNA1H, CAPN1, CARS1, CASP8, CASP9, CCDC3, CCL18, CCL19, CCL2, CCL5, CCND2, CCNE1, CCT6A, CD24, CD74, CD79A, CD96, CDC42EP3, CERS2, CFB, CHAC1, CHI3L1, CHST1, CHST13, CISD1, CITED2, CLU, CS, CSRP1, CXCL1, CXCL13, CXCL14, CXCL9, DARS2, DBT, DCTPP1, DDIT3, DDX54, DGAT1, DGKA, DHX9, DIRAS3, DLAT, DLD, DRD4, DSC1, DUOX1, ECRG4, EGFR, EGR3, EIF4EBP1, ELOVL1, EMC2, ERBB2, ERBB4, ESRP1, EVA1B, EVL, EZR, F11R, F5, FABP4, FABP6, FABP7, FADS2, FANCD2, FCER1A, FGF2, FGF21, FGF7, FGFR1, FGFR4, FH, FLT3, FOXH1, FOXJ1, FOXO3, FZD7, G6PD, GABARAPL1, GABRA4, GAMT, GBP1, GBP2, GCGR, GCH1, GCLC, GCLM, GFRA1, GHR, GJA1, GLUL, GPAA1, GPAM, GPIHBP1, GPR55, GPX4, GSDMC, GSTM2, GZMB, HACD1, HACD3, HGF, HIF1A, HIF3A, HMGB3, HMOX1, HOXB13, HRH3, HSD17B13, HSF1, HSP90AA1, HSPA8, HSPB8, HYAL3, HYCC1, IFNG, IGFALS, IKZF3, IL10, IL13RA1, IL18, IL24, IL27, IL27RA, IL36B, IL36G, INHBA, IRF3, IRS1, IRS2, ITGA6, ITK, ITPRIPL1, IYD, JAK2, JCHAIN, JUN, KCNH8, KCNMB2, KDM4B, KDM7A, KIAA1614, KIR2DL4, KLHDC7B, KLRB1, KRT14, KRT19, KYNU, LALBA, LARP1, LCN1, LCP1, LEF1, LEPR, LRRTM3, MAFA, MAFF, MAL2, MAP1LC3A, MAP3K5, MAPT, MAT2A, MATK, MDM2, MED1, MERTK, MMP7, MMP9, MRGPRX1, MRPL13, MST1, MT1G, MXI1, MYLK4, NCF2, NDRG2, NFE2, NFKB2, NFKBIA, NFKBIE, NFKBIZ, NGB, NKAIN1, NKX2-3, NLRC4, NOS1, NOX4, NPY1R, NR1D2, NR2F6, NR3C1, NR4A3, NRAS, NRG1, NUP43, NXNL2, P2RX5, P4HA2, PADI2, PAX7, PCDH9, PCDHGA12, PCDHGA3, PCK1, PFKL, PFKP, PGK1, PIGF, PIK3CA, PLAU, PLPP2, PLTP, PNOC, POU3F2, PPP1R15A, PRDM11, PRKAB1, PRKAB2, PRKAG3, PRKD2, PRRG1, PSMB8, PSME2, PTGER3, PTK2, PTK6, RAC2, RASGRP1, RCC2, RECQL4, RIMS1, RLN2, ROBO3, RORB, RPS6KB1, RUFY4, RXRG, S100B, SAV1, SCG2, SCGB1A1, SDC1, SDHC, SDS, SEL1L3, SELENBP1, SEMA6D, SERPINA1, SERPINA5, SFRP1, SGMS2, SGPP1, SHCBP1, SIAH2, SLC16A2, SLC1A5, SLC27A6, SLC2A1, SLC2A12, SLC2A8, SLC35A2, SLC7A11, SLITRK3, SMR3A, SMR3B, SOCS3, SORBS1, SPDYC, SPIB, SPINK8, SSTR1, ST3GAL1, ST6GALNAC4, STAC2, STC2, STK32B, STX11, TAPBPL, TECPR1, TF, TFAP2C, TFF1, TFR2, TFRC, TH, THRA, TINAGL1, TLN1, TM9SF1, TMEM273, TMEM71, TNFRSF18, TNFRSF8, TOX, TP53, TP63, TPD52, TRIM21, TSLP, TSPAN14, UBA5, ULBP2, UMODL1, VAPB, VAV1, VIM, VPS35, VPS37B, WIPI1, WIPI2, WT1, ZIC2
